Source: Rummagene, which extracts columns of genes from supplementary tables. Genes are given as human symbols even where the study used another organism, and not in the table's order.

Genes (6): CDKN2A, GADD45A, GAPDH, IER3, PARK7, PRDX5
Column: 18_2025_5963_MOESM1_ESM.docx-2-Gene

Paper: PMC12686328
